Paper: PMC4959556
Gene lists read by software from the paper's tables and supplementary files (Rummagene). Names were converted to human gene symbols, whatever the organism studied; row order is not kept.

Column: 12263_2016_521_MOESM1_ESM.docx-0-Target_gene
Genes (44): CPT1B, RELA, TLR4, IL23R, TNF, PDK4, CCL5, ICAM1, LDLR, NAMPT, ABCG1, CCR2, ABCA1, PPARA, SREBF1, CXCR2, CD40LG, PPARD, LIPE, IL18, IL6, IL1B, MMP9, IL1RN, HMGCR, CD40, CXCL8, PLIN2, TNFRSF1A, IKBKB, UCP2, PDGFB, CRAT, CCR4, OLR1, IL23A, CCL2, CPT1A, NFKBIA, IFNG, CD36, TNFRSF1B, TGFB2, PDGFA
